Gene lists read by software from the paper's tables and supplementary files (Rummagene). Names were converted to human gene symbols, whatever the organism studied; row order is not kept.

Genes (8): TCF21, PDGFRA, TBXA2R, SULF2, TACSTD2, RBP1, INMT, OLFML3
Column: pone.0336379.s001.pdf-0-Gene

Genes (8): ANGPTL1, TACSTD2, TBXA2R, SULF2, PDGFRA, OLFML3, SRPX, INMT
Column: pone.0336379.s001.pdf-0-Gene_1

Genes (31): ADH4, RTP3, GLYAT, BDH1, HJV, NAGS, SALL1, CYP8B1, ACSM5, ALAS1, ALDH6A1, HSD17B4, ALDH2, GPT2, SLC27A5, CYP2C9, CPB2, MAOB, HPD, EPHX1, SEC14L2, HSD11B1, PRAP1, APOA5, ABHD14B, HAO1, DEPDC7, DMGDH, AR, CES2, HNF4A
Column: pone.0336379.s001.pdf-2-Gene

Genes (31): CYP7A1, MAOB, HSD17B4, GPT2, HJV, ALAS1, SLC27A5, ALDH2, GLYAT, BDH1, CES2, APOA5, ADH4, ALDH6A1, EPHX1, HAO1, DMGDH, DEPDC7, ACSM5, HNF4A, AR, SEC14L2, HSD11B1, HPD, CYP2C9, ABHD14B, CPB2, CYP8B1, SALL1, PRAP1, RTP3
Column: pone.0336379.s001.pdf-2-Gene_1

Genes (8): HBD, KIF4A, POP1, ST13, CDK5RAP3, CRYAA, TMPRSS3, CORO7
Column: pone.0336379.s002.pdf-1-Gene

Genes (9): MGAM, CDK5RAP3, MME, IL15RA, ST13, MOGAT2, KIF4A, OR52N2, GP1BA
Column: pone.0336379.s002.pdf-1-Gene_1

Paper: PMC12614557
